Gene lists read by software from the paper's tables and supplementary files (Rummagene). Names were converted to human gene symbols, whatever the organism studied; row order is not kept.

Genes (17): ABCB1, AKAP12, CPEB2, DDX43, MAPT, NR5A2, P2RX7, PIK3R3, PTEN, PTPN11, RETREG1, SENP1, SKP2, ST6GAL2, YAP1, YY1, ZEB1
Column: fonc-10-00233.nxml--Validated_targets
Caption: The majority of targets were revealed in lung cancer, hepatocellular carcinoma, and prostate cancer (**Table 1**)  Alterations of miR-186 and verified targets in cancersP2RX7, FOXO1APAF1, RETREG1P2RX7PTENCCND1, CDK2, CDK6, SIRT6, ROCK1, MAP3K2, YY1, Cdc42, CDK1AKAP12Twist 1, GOLPH3, YY1,CDK6RETREG1NSBP1, VEGF-CFAM134BZEB1NR5A2YAP1YAP1, HMGA2, MAP4K3, ROCK1, MCRS1Twist1, NEK2Twist1PIK3R3Atg7, Beclin1XIAP, PAK7FGF2, RelASKP2SHP2ST6GAL2Jagged1DDX43DIXDC1, ATAD2TBL1XR1, FOXK1SENP1YY1Twist1, ABCB1ABCB1MAPTCPEB2

Paper: PMC7066114
